Paper: PMC9287453
Source: Rummagene, which extracts columns of genes from supplementary tables. Genes are given as human symbols even where the study used another organism, and not in the table's order.

Column: 41418_2021_926_MOESM1_ESM.docx-0-Gene_symbol
Caption: confidence H2AZ2-associated genes that was common in both analyses (Fig. 3D and Supplementary Table S**1**)  Supplementary Table
Genes (471): MAN2A2, NFX1, ETNK1, CDR2L, RILPL1, TRIM2, C1QTNF1, APPL1, RABEP2, VPS13A, NR4A1, PSME1, MRPL12, CYB5A, LMBR1L, GPATCH8, POLD1, FHIP1B, NR3C1, TTC32, MARVELD1, RCN1, GXYLT2, SSH2, CHM, KCNA2, RARS1, MLEC, HSF2, WASHC3, PREP, MAML2, ASH2L, DLX2, RUSC1, PRMT9, TMEM91, SCN9A, APPBP2, RAF1, MARK1, METTL8, ESRRA, HACD2, MAN2A1, SRGAP1, EPM2AIP1, NT5C3A, RAPGEF2, MYBL1, CPAP, RBM42, PTRH1, PPP1R1C, RMDN1, ACAT2, LIMCH1, SPATA1, C5orf22, NUDC, UGP2, ZNF446, CLDN11, GPBP1, MPPE1, INSIG1, MYC, KIFAP3, HSPD1, TMPRSS5, GOLPH3, TIMCC, RIPK2, ATXN7L3B, CCDC15, BLVRB, OSTF1, CELF2, IBA57, ANKRD31, MCM3, VPS4B, QDPR, SH3GL1, UCP2, HIPK3, NIM1K, ERI2, HSP90AB1, R3HDM2, TCEANC, CHRAC1, IPPK, STK4, ZNF576, WEE1, FZD5, NUDT15, PPIF, HDAC9, SZT2, MRPS31, ADAT2, ALDH1L2, ACACA, SUPT20H, MAP1B, RASSF10, EIF4EBP1, SLC7A2, TIMM21, SRRM1, KCTD2, MBNL1, MND1, UBE2D3, C18orf32, GCN1, TRMT10C, SFT2D1, KYAT1, SMARCA2, PRPSAP1, VRK1, PSMC5, SLF2, PCLAF, N4BP1, USP6NL, SLC44A1, ARHGEF40, RAB2A, MTERF2, LRRC75B, PIDD1, ESR2, STUB1, PFKFB3, VOPP1, GPR158, OAZ2, CTCF, NCAPD3, LRIG2, ZNF622, SLBP, DIABLO, RFX4, ATPAF1, NARS1, ZNF639, USP12, DCT, EDEM1, GINS4, HS1BP3, NFE2L2, SNAPC3, NTAQ1, THAP6, DBT, PANK1, SLC38A6, KPNA5, ERI1, SLC11A2, REPS1, TAF1B, MAN1C1, FDX1, RIC8B, LTBP1, TRIM4, RIN2, SNX3, TGFBR1, CREB1, OFD1, TAF1, PSAT1, ATF2, DNAJB14, PPP2R2B, MBOAT1, MFGE8, SLC35A5, PDCD10, TIMM13, ARHGAP5, ZCCHC10, ADK, SPAG9, RPAP2, PGBD2, POLE, MAVS, RPL39, SLAIN1, DNAJA3, OLIG2, NBEAL1, MAPK1IP1L, CIT, FERMT2, CRTAP, PTK2B, MAGI3, SASH1, PC, SSH1, SMC5, DTWD2, MTNAP1, RRM2, TEAD1, ZDHHC12, GLRX2, CBX3, CHST7, TRIM62, MYLK, PRKRA, SLC30A5, WDR55, RUBCNL, GALNT13, SLC2A4RG, HIGD1A, KLHL2, MTMR12, UBE2J1, CDKN2C, RPL36AL, PLEKHA3, SPRYD3, MXD4, SYPL1, IMPA2, LRRC58, ARHGEF18, ORC5, TBCB, DEGS1, NCOA7, TMEM135, NUCLEOLIN, USP45, FAM219A, CDKN3, NEDD4L, PLOD1, CDKN2AIP, NDRG1, AK3, POLD2, NUCB2, ELAVL1, NFKBIZ, CAD, ZNF585A, MARCHF6, C2orf76, OST4, NLN, SND1, FABP7, POFUT3, MACROD1, PPIL3, GLUL, ADAM10, CTNNA1, GRIK4, TIGD3, ZNF326, LMNB1, MBOAT2, ASNS, COQ10A, HIP1R, CIPC, CMTM5, SP4, CLIP1, IQCB1, ARMC10, SNRPG, EFR3B, GOLIM4, SENP2, DNAJC24, SLC25A28, AKIP1, CDC20, TM9SF3, PTOV1, NUP107, PICALM, NOLC1, CCDC93, RABGEF1, GLS, FANCG, KCTD7, LNPK, STIL, B2M, RHEB, CCSER2, FAF2, ERCC1, CCNH, SLC35A4, EZH1, DENND6A, PLEKHO2, STARD4, PLGRKT, GOLPH3L, FSIP1, SHISA4, ZNF436, C6orf89, SLC25A40, RHOBTB1, APC, AFG2A, CSRNP3, TIGAR, DBNDD1, PGAP1, CTH, MAD2L1BP, BCLAF1, COL4A4, LDHB, CCDC14, PTTG1, DDAH1, ERCC5, CEP350, CPSF4, UFM1, SPATA4, FAM117B, CTDSPL2, MTCH1, UBE2T, ANKRD44, DEDD, CHKA, ITPKC, IRX5, SNX21, CLOCK, PEX26, BTRC, FRZB, CCND3, PTPRZ1, PCYOX1L, GAL3ST4, PDCD5, CENPM, KDM1B, SIK2, TARBP1, NOP58, TXNDC11, ACTN2, NAA60, EIF1, AGAP1, GRAMD4, HEY2, BLOC1S2, FAM47E, DST, SCLY, CYP51A1, C1orf21, PIGF, LRRC8C, ATG7, HMGN4, ACAT1, CLNS1A, FAM222B, ZNF487, CPOX, MIMS1, CREBZF, EBAG9, DEPDC1, SLC2A8, TIPIN, CAPRIN2, GYG1, CASP8AP2, NFATC2IP, TMCC2, GCSH, TTC21B, ARC, PIK3R1, C5orf15, DNAJC10, BCAR1, SYT17, MED1, SLC7A1, IPO11, COPS3, PIAS4, DGCR8, RBBP4, TBL3, PGAP2, CCDC7, POLR2D, CITED2, PBX3, SOAT1, SPTBN1, PACRGL, ADSS2, PPP3CC, TSLIG3A, ZNF703, ST8SIA5, CEP85L, ITPKA, PMS1, MTHFD1, PCDH17, PNPLA8, MTHFD1L, FAM20C, PPP1CB, SLC35G2, PAFAH1B2, IWS1, PLK4, NDOR1, CDKN2A, AHCY, HSCB, ZFHX4, ACER2, PIP4K2B, XIAP, GATAD2A, ST3GAL2, PAQR4, ERGIC1, EEF2KMT, BICD1, TNIK, ROCK2, NRP2, H2AZ2, UBXN6, IDI1, TCF4, PARPBP, FANCC, ID4, SECISBP2, MAP2, DPH5, PPIL1

Column: 41418_2021_926_MOESM1_ESM.docx-1-Gene_symbol
Caption: confidence H2AZ2-associated genes that was common in both analyses (Fig. 3D and Supplementary Table S**1**)  Supplementary Table
Genes (25): EGR1, CDK6, NFKB1, SRF, KLF5, E2F4, STAT1, CEBPD, CREM, BRCA1, TRIM24, SIX5, E2F6, ELK1, MAF, USF1, E2F1, HBP1, RB1, EGLN2, BHLHE40, IRF2, SUZ12, SOX9, PML

Column: 41418_2021_926_MOESM1_ESM.docx-2-Gene_symbol
Caption: confidence H2AZ2-associated genes that was common in both analyses (Fig. 3D and Supplementary Table S**1**)  Supplementary Table
Genes (98): GLYCTK, CCDC14, TULP3, TEAD1, RRAGC, IGF2BP2, IPO11, CTNNAL1, C1GALT1, R3HDM2, SRBD1, NAV2, H2AZ2, FBXW11, AFG3L2, STK11IP, SOCS2, CEP350, CDC14A, FGF14, GNE, RAPGEF2, NEDD4L, SNX8, ADK, GSK3B, TRIM2, TNIK, GPD2, MBOAT2, ERCC4, OPA1, ACTN1, MAGI3, HIPK3, GIT2, HSF2, ARPC3, LIMCH1, ARMC10, ADAM10, VRK1, SSBP3, ROCK2, MIER1, LTBP1, DUSP16, RHEB, HABP4, ERI1, POLE, DST, APC, IQCB1, ARHGAP26, TRIM24, GALNT13, FTO, ECE1, PTK2B, IL1RAP, TMEM131, SNX3, PITPNC1, CTNNBIP1, ALDH1L2, VCL, PREP, HYCC1, UGP2, SIAH2, EML2, EPB41L2, PHF14, CPAP, DTWD2, AGAP1, CCM2, GLS, ZHX1, PUS7, OSBPL3, MAN1C1, ACACA, ANKRD44, ERCC5, RRM1, KANK1, RAF1, MAN2A1, PRKCE, RHOBTB1, HEY2, RAPH1, ESR2, GOLIM4, USP42, PPP2R2B

Column: 41418_2021_926_MOESM1_ESM.docx-3-Gene_correlated_with_H2AZ2_in_TCGA_glioma_patient_cohort
Caption: confidence H2AZ2-associated genes that was common in both analyses (Fig. 3D and Supplementary Table S**1**)  Supplementary Table
Genes (419): CPSF3, MELK, CDC45, CCNB2, TBCCD1, BARD1, POLR2D, NCAPG, CTDSPL2, SNX13, CENPL, TYW1, ZNF207, MCM8, TOP2A, PIGW, KANSL2, ZBTB33, BUB1, C4orf46, PLK1, NOL11, CTTN, CRCP, TRA2B, SGO2, FANCI, NCAPH, FASTKD4, RNF2, MTNAP1, NCAPG2, RBM12, TSPAN12, TIMELESS, PRIM2, NUP35, ELAVL1, DEPDC1, ZNF682, NUP42, KIF4B, CENPO, ZKSCAN5, NUF2, CDK13, ZNF567, DEPDC1B, TSN, BIN1, ESPL1, CCDC138, ZNF680, CDC25A, ZNF43, CENPQ, ZNF367, NEMP1, FANCD2, RAD51, VMA21, LMBR1, INTS8, GTF2IRD2, ZNF655, FAM133B, EIF2AK1, ZNF800, DBR1, CHEK1, ORC1, PI4K2A, BRIP1, WDCP, KIF18B, RSBN1L, MCM3, CDKAL1, USP39, NCBP1, ORC6, ZNF322, BAZ1B, KIF11, GTSE1, HMMR, TOM1, POLQ, RILPL1, POLA1, TRMT61B, ZWINT, CKAP2L, RPS6KA4, MAD2L1, TMPO, PSMA2, CMTM1, SLC37A3, CCDC126, SPC25, SPC24, PAXIP1, DHFR, ZNF420, DLGAP5, SP4, XRCC2, CRY1, POLR1B, THAP5, CBX7, CDC23, NCAPD3, TTK, SMARCE1, CNOT9, EZH2, ECT2, ODC1, TPX2, ZNF136, FIGNL1, BRCA1, USP42, AURKA, IFT81, KNSTRN, CDCA5, MIOS, ZNF92, DEK, WDHD1, RPA1, KIF18A, BAIAP2, ZFP30, ZNF480, MCM7, MAPK3, SKA1, CENPK, TMED4, ZBTB35, CDC7, DTL, METTL2A, RFC4, KIF15, SKA3, ASF1B, ASPM, BCL2L2, GGH, CSE1L, ZNF670, ZNF260, CAMTA2, SUZ12, LZTS2, PHTF2, MTERF1, CDCA2, ZNF599, MCM2, NUP107, PALB2, OIP5, CEP76, COIL, MYBL1, FKBP14, ZNF558, POLD3, SKP2, SMAD5, WDR76, SAMTOR, TMSB15B, CNOT10, CENPH, RAD1, CDC25C, PPM1D, MMS22L, NUSAP1, CASP2, CENPM, TBC1D31, PCNA, C18orf54, RRM1, ZNF398, PRR11, ZNF138, SGO1, NUP205, KBTBD2, ZBTB7A, ZNF273, RBBP8, CCNA2, KNTC1, USP1, RFC2, INTS7, TMEM106B, ZIK1, RBMX, CDKN2C, SIKE1, PCLAF, FAM111B, SPRYD3, SLC25A28, KLHL7, TICRR, RALA, KIF14, DBF4, BCDIN3D, DDIAS, CDCA7, TCF19, ESCO2, MSH6, VEZF1, PNPLA6, TRIM24, RINT1, CHCHD3, CDCA8, RFC3, PLK4, SMC4, EME1, CKAP2, NUP160, HERPUD2, XRCC5, E2F7, ZNF639, MCM10, PHF14, RFC5, RBL1, ERCC6L, THUMPD3, TMEM237, RFWD3, RAD51AP1, ZNF627, PBK, SPDL1, PIMREG, RTKN2, STIL, SENP1, LMNB1, ZNF93, CCNE2, FOXM1, HELLS, NT5C3A, ZNF562, GART, NDC1, ZCCHC10, ADNP, CLSPN, CENPE, EXO1, CBLL1, MYNN, BORA, KIF23, ZNF709, DHX40, TOPBP1, POLA2, SKA2, PKMYT1, SPAG5, DNAJB2, BIRC5, SMC2, LARP6, CCDC15, HMGB2, LIN9, HAUS1, KIF24, RNASEH2A, ZBED8L, NBL1, CENPU, COA1, ZNF675, HJURP, E2F8, NUP155, NEIL3, PUS7, TROAP, PRC1, KIF20A, CENPA, CENPF, E2F2, SETD3, GINS1, KIFC1, CIP2A, DESI2, GSTCD, FKBP8, ZNF12, DPY19L4, MKI67, KIF4A, CDK1, ZNF3, FANCB, ZNF140, KNL1, CENPI, ACTL6A, PMPCB, C5orf24, CCNB1, CSNK1G3, DKC1, ZNF100, ZNF300, MSH2, BUB1B, ZNF253, NONO, PSME3, AVPI1, MAP7D1, SPIN4, CBX3, RACGAP1, GTF2IRD2B, H2AZ2, MRPL42, RAD18, RMI1, G3BP1, ERCC8, TMEM68, PPP1CC, CDK4, GINS2, NEK2, NDC80, HNRNPLL, BRCA2, YAE1, UBE2D4, URB2, FBXO5, XPO1, PAOX, DCLRE1B, STARD3NL, ZFYVE28, CREB1, GTPBP10, DSN1, MARS2, ING3, ATAD5, PARPBP, UBTD2, CGGBP1, CDC6, ZNF85, TRAIP, ZNF845, MCM4, NUP88, PURB, PACS2, DSCC1, POM121C, HASPIN, VKORC1L1, SP3, RRM2, ATAD2, DSEL, RBBP4, SRR, MCM6, GABPB1, KIAA0930, FANCC, ZNF614, ZNF107, ZNF486, C5orf34, LSM5, METTL2B, PRIM1, GAS2L3, TTI1, POT1, TGS1, MYBL2, ARHGAP11A, SMARCD1, TRIP13, ZSCAN25, KIF2C, SLC66A2, CCZ1B, CKS2

Column: 41418_2021_926_MOESM1_ESM.docx-4-Gene
Caption: confidence H2AZ2-associated genes that was common in both analyses (Fig. 3D and Supplementary Table S**1**)  Supplementary Table
Genes (16): H2AZ1, MACROH2A1, PLK1, H2AX, FABP7, H2AZ2, MELK, CDC20, OLIG2, HSPA1A, E2F1, CDK2, KIF18B, AURKB, ACTB, TBP
